Paper: PMC3558328
Gene lists read by software from the paper's tables and supplementary files (Rummagene). Names were converted to human gene symbols, whatever the organism studied; row order is not kept.

Column: 1471-2148-13-18.pdf-4-EL
Genes (8): C9 C6 C5 C12orf57 C3 C2 C7 C4A

Column: 1471-2148-13-18.nxml--Unnamed_5
Caption: To address morphologically unrecognized ELs, the initial morphospecies identifications (Figures **1**)  Individuals and sampling localitiesC1C2C3C4C5C6C7C8C9C10C11C12C13C14C15C16C17C18C19C20C21C22C23C24C25
Genes (14): C5 C6 NUCLEOLIN C9 C2 BBS9 SUPT20H POLR3H C3 C4A C12orf57 PLAC8 TBL1XR1 C7
